Gene lists read by software from the paper's tables and supplementary files (Rummagene). Names were converted to human gene symbols, whatever the organism studied; row order is not kept.

Genes (9): CCNA2, CCNB1, CCNE2, CCNG1, CDK1, CDK2, CDK6, HDAC10, HDAC9
Column: fmicb-09-03126.nxml--Genes
Caption: VEEV induces alterations in the cell cycle, we mined previously published (Baer et al., **2**)  Up- and downregulated genes in VEEV-TrD infected U87MG cells at 16 hpiVEEV-TRD VS MOCK INFECTED UPREGULATED GENESHDAC9CDK6HDAC10VEEV-TRD VS MOCK iNFECTED DOWNREGULATED GENESCCNE2CDK1CCNG1CDK2CCNA2CCNB1

Paper: PMC6315117
